Paper: PMC4072521
Gene lists read by software from the paper's tables and supplementary files (Rummagene). Names were converted to human gene symbols, whatever the organism studied; row order is not kept.

Column: pgen.1004414.s009.xls-final_list_new-Symbol
Caption: coding exons of 194 genes, with a few genes bearing more than one mutation (**Table S3**)  Coding exon mutations specific in KCL-22M cells.(XLS)  Click here for additional data file
Genes (188): IQCN SYNJ2 SYT5 DMAC2 MYCBPAP ARHGEF2 WDR13 EML2 SNW1 CCDC7 MYBBP1A PIGQ SGPP1 GCN1 CDC42EP1 NOTCH1 RAD23A ZNF414 SPTBN5 ANKRD34A OBSCN PDHX FRMPD1 CELSR3 RALBP1 TNXB HDHD2 CUL7 AIMP2 CMPK2 DNM1 PPP1R37 RSPH6A NACA DHRS13 FAF2 STIM2 LRRC8A ALMS1 TAS1R3 MGAT4A ZNF30 TXNRD2 POLR1C KLF1 C2CD3 GET3 EXOC3L1 IZUMO4 LTBR AMZ1 CNIH2 MERTK IVNS1ABP VPS13B SGSM1 NDUFB8 CDCA4 TBC1D14 MARK2 ZHX3 TICAM1 ADGRG1 DHX58 PHKG1 AIP SLC20A1 CPAMD8 TRIOBP IFT122 DRGX IFITM2 SH3BGRL NOS3 ADAMTS7 MMP25 ART3 SORBS3 DOCK10 SLC2A11 ATP6V0A1 POMGNT2 ARHGEF9 CHMP1A NPC1 WARS1 HSP90AA1 HEPACAM GZMM SAMD4B GEMIN2 EIF4B MRPS27 NAV1 LRIG2 MUC4 DDX39A OR51B4 ACE CDKN2AIP GPD1L ATG16L1 MYO1C RNF31 KALRN ACSS2 FAM53C TRPV2 PLXNB1 NOB1 TRIB3 DGKQ EIF3K PKD1 PITPNA ZNF510 CACNB1 TULP2 TRMT10A N4BP2 BAIAP3 CD74 TTC39A KIF25 SACK1E MNMIP1 CRYBG2 SAMD10 PFDN5 GGN ZNF408 KIF1C PPP1R15A SEPHS2 ABCA3 MAMSTR SNAPC4 BRCA2 ZCCHC3 ABHD14A LMOD1 RPRD2 FPGS NUDT9 ZNF785 VWA1 AMBRA1 SCNN1A HCFC1R1 ATP11A UGGT1 ATXN1 ARHGAP45 OPTC APC2 DNAJC18 ZG16 SPN NSFL1C PRKD3 NOMO3 MDC1 RABL6 HELZ2 FBN3 CCDC92 CD3E RBM3 CCNQ THAP2 MZB1 HJV ABL1 AP1B1 TRIM36 GNB5 HIVEP1 NAPRT ACACB BRD1 AACS MAPK6 KCTD11 SMYD3 PTPRD RPAP1 GPR176 TBKBP1

Column: pgen.1004414.s007.xls-245_Significant_Probesets-Gene_Symbol
Caption: than 1.5 fold and p value<0.05, which formed separate hierarchical clusters (Figure 1 and **Table S1**)  List of significant microarray probe sets.(XLS)  Click here for additional data file
Genes (153): RAD23A DOCK5 TLR6 NLRP12 PAK3 PIPOX SORT1 FRG2 JCHAIN PTPN20 PDE4B CSF1 OAS3 CRIM1 ANTXR1 MBOAT1 AAK1 CD302 MSMO1 TRPM6 GLDC MAN2B1 FAT1 CKB IQGAP2 THBS1 TXNIP ZBTB16 MBNL3 SLFN13 CDC14C SYTL3 SPATS2L SP110 UBASH3B HK2 PROS1 PLS1 CORO1A HPGD NDST4 MTMR7 RNF217 PPM1L ZNF763 MICAL2 MPZL1 CETP GASK1A TM6SF1 RHOJ FRG2B ACTR3C SLFN12L SIGLEC6 ANXA5 IL10RA IFI6 CTSW HLA-B RSPO2 SEC31B GABRA3 EPHB2 ATP1A3 DHRS7 DAB2 MYO5C RFTN2 ACVR2A CDK14 EIF4B TMEM163 ZNF608 HERC6 PRKCB LEF1 RNF152 TESPA1 MYCT1 CPNE3 CYSLTR2 SERPINB3 TMEM71 ESRP1 CTH KIF26B HNF4G SLC16A10 A2M RASSF2 LHFPL6 SGK3 LIPG BASP1 CDC42EP1 MACROH2A2 SAMD9L HMGCS1 JAK3 VIM MX2 SEL1L3 CD38 CYSLTR1 CCL2 ANKRD44 ICAM3 SNX9 STON2 PLAC8 TNS3 CD9 SNX7 DCSTAMP DUSP6 NAV2 CDKN2A OR2J1 FBXO16 EPHA2 SAMD9 IFI44L ITPRID1 DYNLT5 ICA1 DNAH14 LIFR TDRKH TDRD9 GNG2 CCNA1 PAPPA2 CCND2 SEMA4A BMP2 DOCK10 PFKM CFAP44 FZD3 IGFBP7 CYTIP FRG2C VAMP8 SLC4A5 TRIM16 STAP1 H2BC14 BTG1 TARP IFI27 GNAI1 STX3

Column: pgen.1004414.s010.xls-Sheet1-geneList
Caption: chromosomes (Figure 4B). The small indels caused frameshift in the codons of 33 genes (**Table S4**)  Coding exon indels specific in KCL-22M cells.(XLS)  Click here for additional data file
Genes (33): CSF1R BPGM MTSS1 CD3G FLT3LG U2AF2 HNF1A ATXN1 CC2D1A MAN2B1 LAMB2 XRCC1 MROH2B DDR1 PTPN13 CLASRP POLD3 NEU3 CCPG1 UBAC1 GMIP PIK3C2B ADCY8 NPM3 MPHOSPH10 NUDT22 RAD51AP2 SYCP1 CLEC12A HK2 LAMB4 SLC35F5 PTGER3
